Paper: PMC12150574 (part 2 of 3)
Source: Rummagene, which extracts columns of genes from supplementary tables. Genes are given as human symbols even where the study used another organism, and not in the table's order.

Column: 12711_2025_975_MOESM14_ESM.xlsx-Sheet1-Unnamed_2
Genes (1836): SECISBP2L, GLYR1, CDIP1, CPE, COL12A1, RALYL, BDNF, CABP2, SHCBP1, GYPA, GSX2, PHKB, GNPTAB, CIC, APOLD1, ANKRD28, DCUN1D4, EYA1, GATA6, REEP6, SLC35E1, SEC61B, OTUD7A, SEL1L, NXPE2, LRRC58, MSC, GNA11, TSHB, RALA, OLFM4, MC1R, GNAT3, DCLRE1B, GABRG1, DNAJB1, SS18, FBN3, PDPK1, RFC3, UBXN6, SMIM22, NAA30, CNBD1, ASF1B, TASP1, DBNDD1, RUNX1T1, FBXL19, TTC29, SWAP70, BICD1, POLR2B, EIF3H, MPPED2, TPRG1, FNDC3B, IKZF1, TSPEAR, GLI4, POP1, INPP5B, PROB1, NTMT2, METTL18, WIF1, SMAD4, NCAPH, PTGDR, GPR85, PRDX5, PLPPR3, ZBTB16, ARMC6, SHC3, ALG1, CALR3, LEO1, ICE2, DIPK1C, TTC23, NCAM1, NKIRAS2, MLLT1, AAK1, GNAI1, RBM46, NDN, RTF1, LRCH3, CCDC178, PMEL, LRATD1, APC2, SEC16B, GNG7, PLA2G4E, SETBP1, MPND, TMEM132B, RXFP1, ZNF277, ILDR2, RBPMS2, DYNC1I1, BBS9, COP1, ONECUT1, UNKL, ADARB2, TNPO1, TTC14, SPICE1, TUSC1, KIT, ATP6V0E1, FANCA, TLE5, MTFMT, RAD51, CYP51A1, PIP4K2C, CATSPERD, UACA, KCTD11, SYT6, ABLIM2, MKNK2, LY9, TACC1, SORCS2, SERPINB2, MYO5A, SSTR1, CORIN, MRPS27, ZNF280D, SYNC, SLC24A2, DOLK, METTL15, TRPA1, CDK19, ZNF407, TCF25, IL1B, BMP4, STK3, ALPK2, PPIA, CEL, RPL36AL, PFKP, GSK3B, TRHDE, LURAP1L, ITPRID1, IL6, INHBB, ONECUT3, FRMD5, CIAO2A, APLP2, SNX31, OSTF1, MYO9B, B3GNT3, LRG1, CCDC91, SERPINB10, AIP, LMO3, AMDHD2, CNTLN, RNF32, ARID3B, STYX, TXNL1, C4BPB, LRP5, SLCO1B3, UPF1, SMIM15, LIN28A, FMN1, GLT1D1, DMRT1, FIGNL1, RPL26L1, SFT2D2, KANSL3, ADPRH, MBIP, TGS1, CRADD, ADAMTS10, UNC13A, CCDC66, GTF3C5, DRAM1, MAB21L2, ANXA1, KCNA4, VAV2, TGFB1, CHD6, SLIT3, PIP5K1B, CCNF, CD55, STXBP5, ADAM10, TLE4, CDH2, RABL3, ZNF354A, USP8, ADAMTS17, TAF4B, SGCB, LARP7, SPG21, RCN1, ERRFI1, MYO1F, SAFB2, GDAP1, DCDC2C, TMEM106A, ETS1, AKAP8L, NDUFAF2, EIF3M, EPHX3, GCSAML, FOCAD, MAP1B, CPA5, PCDH17, GUCY1B1, DNAAF4, CORO1B, PCBP1, TTC12, SDR16C5, GABRA2, NDUFA7, CGNL1, TNFSF4, ISLR2, MAN2C1, ASIC5, PMAIP1, ROPN1, RYK, ADAMTSL1, TNFRSF1A, SCAMP5, MAP1A, CYFIP1, RHCG, TRIM58, FGF9, SLC15A4, HTR1A, CCBE1, MRI1, C1D, MKLN1, YWHAZ, SYCP1, TJP1, PRSS35, BCKDHB, ENC1, TMEM131L, PUM3, SH3GLB2, CNGA1, CPN2, KANK1, FBN1, TSGA10IP, CSPP1, DIXDC1, KISS1R, RC3H1, GLDN, SPATA6L, ZNF710, ALG9, FOXB1, PAN3, COX17, SPDL1, IARS1, TIMM13, IL33R, RPS27L, PTGR3, KDM4C, SETD4, AQR, DRD1, CDK2, DVL3, INHBA, MED26, WNT7B, PRICKLE1, PRIMA1, CD180, FGF7, FAM162A, ZNF770, SLC5A3, MMP25, OLFML3, PHF24, FBXL12, KLHDC1, STON2, FAM184B, NACA, FGF3, MYEF2, DAAM1, PPP2R3A, CDKN2A, ATF7IP, HTR3A, TMX3, AGA, FNDC3A, PGLYRP2, SNRPA, RALGDS, SQOR, PHACTR4, DDX39A, PAK2, KTN1, NUMBL, TSPAN17, DTX3, KANK3, UBL7, COLGALT1, BTBD3, ASPN, TLN2, RPL10L, RMDN3, MGRN1, SIM1, SH3YL1, PTPRCAP, SLC23A2, EPHA7, UMAD1, POLE2, SOX17, ABCA1, TGFA, RNF130, UBASH3A, SEMA3E, SOCS6, AGPAT4, SLC25A42, TTBK2, DOCK2, PRKD1, ESRP2, VPS39, ACTL6B, CENPC, RGS22, RFX7, ZNF213, MFSD1, RFX2, DCC, ZFR2, ATP8B4, GNG13, BTG4, FOXF1, UBE3D, NFXL1, EIF1, KLHDC2, PNN, NRTN, SPIRE2, DLAT, TECRL, SHH, CCDC73, ADRB3, PLCZ1, USP3, NEDD4, MCPH1, BPNT2, ADCY9, JDP2, EXOSC5, TNS3, ZFAND5, REM2, ITGAD, SHISAL2A, HIGD2A, FSIP1, MMS22L, CD109, PPIP5K1, BCL6, GPR108, DRD2, SPINK2, SALL3, AP3S2, GDA, AARD, CPLX1, MAN2B1, RERG, TNR, LTC4S, CA12, ANKRD17, PHLDA1, SLC25A40, AFTPH, SEMA6B, GRM6, KIAA0319L, SRPK2, CD27, TECR, DCTD, PSD2, ZNF521, CCDC34, KCNIP3, TSR3, FDXACB1, CCDC171, PDE7A, ABCC9, TENM3, NAPEPLD, ADTRP, PCNA, MYO5B, LAPTM4B, PCMTD1, IL1A, ARFGEF1, RNF149, PGF, HIPK3, YJU2B, GRIN2B, PRTG, SLC1A1, CDH20, GRB10, DAZAP1, UBA6, BRCA1, GASK1B, CERS1, TRIM29, ADGRE1, SLC30A4, ATM, TP63, RBM23, HNRNPH1, ANK2, VPS50, MACROD2, SLC28A2, KLHL7, MEGF8, ADAMTS3, SH3BGRL2, AK7, ELOVL4, SCAMP4, ALX1, AP5M1, POLR2E, SENP6, TAOK3, CPEB4, SUSD3, PKN1, RCN2, ATP10D, NR5A1, HAGH, SPATA18, SYT10, LRRC49, HSD17B12, DCLK2, EFNB2, EPS15L1, BRD1, FOXF2, MCHR2, APOD, POU3F2, ETFDH, FLYWCH2, SYNM, CCDC97, ANXA4, FBXO15, SOS2, DIO2, PDGFRA, SEMA3A, MKRN3, GABRA4, SUGCT, DUSP22, FGD4, MINDY2, LRR1, FBXO33, CD82, DHDDS, ZBBX, BOD1, CTXN2, BTF3, TAFA5, SIM2, PLA1A, TBC1D4, APBA2, ELAVL4, LEKR1, CREG2, LINGO2, RUFY1, ALG10, BNIP2, ABCA3, AUH, DAPK3, SIDT2, WDR83OS, SBNO2, RBFOX1, FANCL, LYN, RUNDC3B, RPS15, TMEM202, AP2M1, ETAA1, THOC3, TNK2, ZNF484, RAB5B, CLDN14, GLIS3, ZNF516, NRG2, NAGPA, CDK3, CDNF, JAG1, RBM25, LYVE1, MEIOB, ABCC12, EIF4EBP1, SLC1A6, TRIM55, MAP1LC3B, HGF, MOB1B, EXD1, MIS18BP1, NDUFV3, RAB27B, COLEC12, ADGRD2, PALM, IRF4, FAF1, ATL1, NOP16, EPHB1, KHSRP, GPR33, P3H2, GMDS, RFC1, MDGA2, OVOL1, PRKACA, ZNF558, NETO1, PCGF3, GREB1L, VWC2, KDSR, CD80, PBX1, BRD4, KRIT1, PRMT5, OSTN, ALDH1A3, TNRC6C, ARID3A, SEC14L5, ZBED5, SBF2, SOX5, ZNF638, TCF12, C4BPA, PIK3C2G, TMEM165, ASPRV1, CCDC93, DEPDC1, GNPTG, PYGO1, BNC2, TOMM7, AP4E1, NPAP1, GABRB3, SLCO1A2, EVPL, ARF6, MGAT4B, CDH7, STKLD1, OLFM1, PHF2, PCLO, ENTREP2, SQSTM1, NBR1, LDB2, ADM, RBM12B, ING1, RASGRP1, PLA2G4B, PHYKPL, MSX2, NARS1, MC4R, TNFSF18, LRRC7, FAM227B, THSD7A, PIGBOS1, SEMA7A, BCL2, NEURL3, IER2, SUOX, MAPK8IP3, DLG1, PRDX6, RERGL, MEX3C, SDHAF3, RBBP4, GALR1, ZNF609, GEMIN2, STAU2, TPK1, REG3G, IL36R, CHAF1A, RESF1, RAPGEF1, BTBD2, PCYT1A, FREM2, MAMDC2, DMXL2, CD320, ACOX1, TSPAN3, LGALSL, GIPC3, CAMKMT, RTN1, SANBR, ME2, CTSO, PTGER1, CARS2, SLC49A4, HNRNPM, SAXO5, PDE4D, CCDC102B, RSPO1, AKAP8, ESRRA, APLF, PPP2R5E, LRRD1, GRIA2, ATP11B, TNK1, NR2C2AP, SNX19, VPS18, RPP25, ABHD2, IDH2, ANKRD13D, RPS6KL1, SREK1, INSYN2B, CEP350, ACP5, ZDHHC19, TFRC, SLC44A1, EN1, ATXN7L3B, CSN1S1, DSE, TTC39A, FSCB, TANGO6, GAMT, SPATA31D1, HS3ST5, KIAA1191, TBXA2R, B4GALT7, MRPL46, NOTCH3, SMARCA5, PARP14, CBLN2, HMG20B, DNAAF2, KDM1B, ELAPOR2, AFG2B, ZNRF3, GIPC1, DLL4, GJD2, SLC9D1, IL27RA, UNC79, TRMT112, FTO, EHD4, YES1, FRYL, ZBTB7A, NCOA2, FREM3, MZB1, PML, HDGFL2, TMEM266, CRB3, SEMA3D, PIF1, ZSCAN10, ADAMTS13, DUS3L, TENT5A, MYZAP, PAFAH1B2, VCPIP1, PBX4, PGM5, SELL, PIGZ, CAVIN4, SLC4A4, SRRM2, CABS1, PDE1C, KCTD5, CHN2, LYSET, SULT1E1, MMP16, UBXN2B, BST2, RP1, MPDZ, EGLN2, OAZ2, FLT1, ZBTB20, CYP1A1, GRAMD1B, CEP152, CACNA2D1, FERMT2, ASPH, TLE2, NPTN, FLNB, RORA, HRCT1, HBM, FAM120A, OCEL1, KLHL32, DKK2, CHIC2, RSPH1, MINK1, DPH6, FGFR1, LGSN, SUPT20H, TMEM134, CACHD1, RNASEL, FOXC2, EEF2, SAMD15, SLC38A6, GABRB1, ARHGEF7, KCNMB2, RPL18A, NCAPG, PSMA6, OLFML2A, PLET1, CYP4F2, DHX35, NTM, SMAD6, DENND5B, B4GALT4, GOLGB1, IQCB1, CCND2, IGSF11, PTBP1, PIGB, EXOC2, STARD9, PPP1R14B, CDK2AP2, NUDCD3, PCNX4, KALRN, DEFB1, FRMD6, SLC6A2, PTPRD, TMEM183A, LBH, MCEE, MAGI2, PLVAP, PEAK1, IL1RAP, CDKN3, ESR2, MND1, IRAG1, NLRP3, ZNF200, MNS1, BCL7C, ZNF532, ATP4B, WNK2, IFT140, AP5B1, C2CD4B, PPL, ZNF554, TWF1, PABIR1, CFAP91, MANEA, NPY1R, TBL1XR1, SELE, ABCB1, STRC, CACNA1E, GADD45A, TPBG, SLC5A5, DRD3, PTPRS, FOXC1, GNG2, MOSPD3, RASGEF1C, PRIM1, YTHDF3, STATH, KIAA0586, TSHZ1, HERC1, DNAJC19, SART1, ARHGEF5, SCG3, HGD, DPP10, ANKS3, SH3GL1, HOPX, POU4F1, ZFYVE1, ETNK1, NEDD4L, SERPINB5, ERP44, YJEFN3, SOX11, HEXA, SLC10A7, PWP2, IGF2BP3, PCOLCE, NEIL3, NEIL1, POLR2M, GFPT1, QDPR, IPO8, ARGLU1, SIK2, SNX32, DAPK2, PI15, NRXN1, DDC, GRIK4, REXO2, CR1, DMAC1, TMEM145, MFSD12, SETDB2, GORAB, TMEM207, ARHGEF1, HSPB2, HACE1, TMEM87A, CDH19, POSTN, LUC7L, PRR22, PLIN5, KCNB2, BBS10, HDC, MIB1, RXRA, TYMS, GPR152, DENND1C, ADGRE3, SMIM12, RLBP1, FNIP2, BAD, ARHGEF25, G2E3, EHBP1, RNF214, SERPINB12, SURF4, NDUFB4, DIAPH3, NRG4, LYSMD2, ELMO1, TASOR, CIT, ALDH1A2, DPYD, ARHGAP10, RORB, MECOM, SLC25A41, CHRNA7, KCNF1, OTX2, QSER1, ANKRD10, CLEC17A, DYNLT2B, TFEC, RPS6KC1, REXO1, ARHGEF18, NCBP2, SHC4, WWC2, LRFN5, TTC17, FAM110B, RCL1, DLGAP3, RNF19A, MAST4, XKR9, PHC3, ASS1, ATP13A4, NPC1L1, RBBP8, IQCM, GAPVD1, MIX23, TNFRSF11A, NAP1L1, SIDT1, MTAP, ZNF174, RDH10, NEDD9, PCP4, NECTIN1, CD36, NR4A3, CD46, GAB1, SENP8, NEMF, IGF1, ATP13A1, RPS28, INPP4B, AFAP1, HTR3B, UHMK1, SGPP1, FOXQ1, TOMM20L, VCPKMT, HK3, PDE4C, RNF180, NFATC3, NTRK3, TMEM38A, GALNT18, SCG5, USP14, DNAJC24, NUP188, PIP5K1C, SPATA33, JPT2, RFXANK, DOCK4, PREX2, MEF2B, ACTC1, CLUL1, LTBR, TMEM132C, EAF2, TAC1, PDGFC, STX10, ITPKC, NOVA1, POGLUT1, DACT1, LACTB, STAP1, TFDP1, PCSK7, NFIB, GCFC2, ERGIC1, PHF14, PGPEP1L, CHCHD7, MLLT3, TSLIG1, IL24, BBS4, SLC45A1, ANTXR1, NMRK2, WNT5A, ATP10A, BCAT1, EPHA5, SFXN1, PCSK4, RPS29, GREM1, FBXO31, MFGE8, EIF2B5, GPM6A, ZNF827, ANKRD46, CYSTM1, CARNS1, KCNN1, SLC22A16, IGFALS, HBQ1, FCHO2, SOBP, SCTR, SIN3A, TNFSF14, NAALADL2, NQO2, COXFA4, THOP1, PKP2, ZNRF4, LRRIQ1, IL1R1, PSAT1, SRD5A2, HSPBAP1, IGFBP3, FBXL22, TMEM62, TMT1B, OSBPL1A, APH1B, SEMA4B, VAV1, TIMM9, FAM76B, POFUT2, PRSS33, TOX, CHERP, WDPCP, LRCH4, KDM2A, CYP11A1, CENPU, SEMA6D, KCNV2, COQ8B, THSD4, MIA, WBP11, SERPINB7, TYRP1, CALD1, MTHFSD, TICRR, TMC6, ADAMTS18, ERF, COA7, NPY5R, GDF1, DDHD1, PLEKHM2, IMPG1, NAF1, IL12RB1, ESR1, DBF4, CKAP2L, VLDLR, CHD9, COL18A1, JMJD4, EDNRA, PDIA6, PEX11G, PAIP2, RIPK2, WEE1, PLEKHO2, ABCC5, DSEL, DNAJC8, CCDC124, PROKR2, SPATA24, GRIK2, ZCCHC14, COPA, MRO, LDHB, ERC2, ARRDC2, SPCS3, MAGEL2, PLSCR3, UBE3A, BICD2, DEDD2, DPY19L4, TMX1, KLF16, CXXC5, SPPL2A, C3, BDH1, SYT14, CEP128, FGD3, LMAN1, GOLIM4, NCSTN, ZNF263, PRKCI, TKTL2, AGBL4, NUDT7, CCDC14, HSPA14, RASAL3, ARMC5, DTWD1, PRAM1, SOX2, KLHL2, LMF1, AGBL1, LCORL, CAMK2B, ST8SIA3, CSNK1G1, THOC1, POPDC2, TRAM1, ABCA7, ZSWIM6, GRK2, ARHGEF3, MSMO1, MEFV, PLIN4, RAB4B, TEN1, GLRB, DNAJC7, WLS, TEX29, SLC12A1, ROCK1, HRH4, CCDC146, RFX3, ZCCHC2, PAPPA2, UPK1B, EEF2KMT, MYH4, CDC50B, NUBPL, RGSL1, GRHL2, ITGA7, AQP9, LIN7C, TMTC1, MBD2, IL12A, SND1, UNC13C, FOXL1, SRCAP, HHIP, LGR4, TLX3, GTF2A2, GALK2, TMEM260, ACSF3, OMD, DDX49, WDR72, ZNF496, STIM2, CRYAB, USP50, RNF11, KLKB1, CARTPT, LMNB2, CDKN1B, CRYL1, CGAS, IRX5, ARHGAP11A, FRK, PEX5L, DGKA, TMEM117, TRAPPC6B, BTNL9, MAEL, ADAM22, FKBP2, PLCB3, MED24, AMPD3, CACYBP, DCHS2, SCAPER, TTC6, ELAVL2, VPS9D1, PTCD2, CIBAR1, ZSWIM4, ALX4, TRMT1, CNOT6, BBOX1, MAST3, VPS13C, AFG1L, PIGR, GP1BA, PDE3A, GNGT1, ODAM, THAP5, ACAP2, ASB7, TMEM154, FAR2, ADGRL1, SNX1, TBX19, DSC3, GATM, LRRC4, ZNF148, IQCN, SSH3, TMED8, OLIG2, KCNH5, IGF1R, FCMR, PPP1R2, PAFAH1B3, ADAT3, MRPL15, PROM2, MGAT1, SLAIN2, SRBD1, CD48, PHLPP1, HBZ, TRIM52, TTL, ARMC1, TMEM192, FBXL13, POLI, EXOC5, SH2D1B, FSTL5, COMMD8, TPM1, SIMC1, UBR5, TLE6, RHOD, RUNX1, REXO4, TMPRSS9, KCNIP1, IZUMO3, ATP13A3, PFKFB2, OGN, LARP6, PCSK5, NFATC2, PLA2G15, CENPW, ELOB, HIPK1, ZNF706, MVB12A, FOXG1, UBR1, KLF13, VSTM2B, SPMAP2L, PIK3R1, LYPD4, ADGB, CD177, AGO3, EDNRB, NIPAL2, CPA1, AMTN, PPFIA4, FHIT, PTPN9, SFRP2, ECM2, HYCC1, RPGRIP1L, ME1, NID2, GNL2, GRIK3, TMA16, CBARP, PROP1, STK11, NR6A1, GNRHR, DPF3, ANKIB1, ADGRE5, ARL14EP, NPRL3, CCDC50, ATCAY, SPTBN5, TSLIG3B, ARPIN, GRPEL1, GMNC, TUBB4A, R3HDM2, CDH15, SLC25A23, GSTZ1, CSN3, PBX3, FAM185A, MGAT2, TRIB2, FBXW11, DEPDC1B, TEX50, TNFSF9, ZMIZ2, DYSF, AMBN, MEI4, CELF6, PRR27, UNC5A, PRR19, BAIAP3, TRIQK, GNPNAT1, TRPS1, SGCG, IFNA1, LRBA, GRM3, RLN3, REC114, NSD1, RASAL2, CSMD1, SERTAD2, NMU, ADAMTS20, GSK3A, EIF5A2, PRDM7, ATP8B1, WAC, SLC2A5, HMOX2, GNPDA2, BHLHE22, SYNE2, OGDH, IRX6, NMRAL1, FSHR, RANBP17, GPR157, ZNF205, JCHAIN, IPO11, CDAN1, CATSPERZ, CELF4, B4GALNT1, MYO6, DOK6, ZNF385C, CPSF6, KIRREL3, TIMM21, SMARCA2, SENP5, FASLG, TCF4, COPS2, CILP2, NKAIN3, SLC23A1, EXOC1, DMRTA1, CACTIN, GPR137, PPM1B, TIPRL, NUP37, MPZL1, TMCO5A, TRA2A, INSR, SCAI, MAPK6, SLC35B3, STC2, ARIH1, GFPT2, DPT, MISP, KNL1, AEBP2, TMEM37, CCDC33, DEF8, COL5A1, SRI, NDUFS7, LPP, CCPG1, GNG12, SLC14A2, ZNF317, STXBP5L, ENOSF1, SAV1, ZFC3H1, SPATA2L, IPPK, ANKDD1A, KCNJ8, GRK1, CYP19A1, TMEM243, BRMS1L, NEURL4, SMIM7, BACE1, FLRT2, LCLAT1, ADAMTS15, RHOJ, LRP10, WIZ, PHYHD1, CMAS, RAB8B, SMAD1, NOL8, ARHGAP31, TSPYL1, RFPL4B, CDKN2B, NOXRED1, FSHB, CRAMP1, PPP2R1B, DMTF1, SPTLC3, FBXO24, MOAP1, ANXA2, REST, CPNE4, ZMYM4, CENPP, PAH, ENAM, STXBP6, CYLC2, LSAMP, GUCY1A1, OTUD4, THRA, GOLGA1, ADGRL3, STAG1, UBN1, DMRT2, GNAO1, KRR1, LYPD8, TRIP4, HOMER3, PCLAF, INSIG2, DCK, CDK10, MXD1, GPX4, LRRTM4, LRRC66, NDUFB7, CNTNAP2, NUF2, PARPBP, WDR4, MGST1, TOP1MT, KIFAP3, DOK5, LNX1, FGF12, HIVEP1, FBXW7, BTD, TMEM95, THBS1, PARP11, MRPS6, JAK3, MATR3, PALM3, CABP4, PDCL2, FYN, KLF9, ZNF333, PRSS38, ARID4A, GABRP, GPR176, STRA6, TLL1, DRC4, PPARGC1A, FHIP1A, GRIN3A, SLIT2, PPP1R3A, SPRED1, MALSU1, TMED9, CERS4, VEGFC, CDKN2C, PRDM10, B9D2, SLX4IP, YOD1, LRRK1, CLDN16, BCHE, SLITRK3, SYNPR, GPHB5, SCNN1A, ZNF276, ATP1B1, CSNK1G3, ASXL3, SLC30A8, ALB, RPL18, FBRS, SNAP91, EID1, MCMDC2, ACAP1, PENK, DCAF6, PRR14, CEP41, GRB2, RABGAP1L, PRKCH, PAPOLA, NR3C2, MEIS2, RUFY3, HNRNPAB, SLC35F4, SUCO, IRAK1BP1, SLC25A13, TRPM3, RIMS2, KLHL20, MAP9, VPS4B, ACSBG2, CLTB, UBALD1, RSL24D1, PITPNM1, CCDC39, ARL10, SPIDR, ZNF366, CARD19, PSTPIP1, ACTBL2, CACNA2D3, CD79A, HES1, HAUS2, ONECUT2, PRIMPOL, MAPK9, NIN, INO80, NR2F6, PLPPR1, RNF17, KDR, UGP2, KCNK4, CYB5A, TMEM68, RNF169, PIAS4, DNAJC5B, COPE, SORL1, SAXO1, GALNT1, WDR7, MTF1, TMEM91, TMEM8B, CPA4, NACC1, TMEM39A, TMEM161A, LSM6, VEGFB, USE1, TMC1, DLGAP2, INSL3, SEMA3C, CLDN1, TFR2, SUPT3H, IGFBP7, ISLR, RPS6KB2, ZC3H12A, ZNF500, MRNIP, KCNC2, LTBP2, COBL, PCDH7, TEX9, PPP1R12A, FLYWCH1, DDX18, SLC27A2, ZFP62, LIPC, TARS3, CADPS, IBTK, PKM, APELA, CCDC126, MEMO1, CACNA1A, ARHGAP45, MAPK4, ATOSA, ELAC1, UTP3, PLK2, VPS54, SAMD1, EPB41L3, KIF16B, ABHD17A, ZNF346, RGS6, CDS2, PTHLH, PRRX1, KMT5B, PTPDC1, RAPGEF2, SLC8A1, FCHO1, SH3BP5L, COL23A1, XKR4, YTHDC1, PDSS2, VPS13B, IFT88, ZNF414, UIMC1, EQTN, RWDD1, STK10, CSN2, TMEM230, CKMT1A, GABPB1, NCKAP5, MARCKS, CCDC68, DCAF16

Column: 12711_2025_975_MOESM19_ESM.xlsx-Sheet1-Unnamed_2
Genes (458): ZCCHC2, CBLN2, MBD2, ANKRD46, ROPN1, ZNF407, CNTNAP2, KCNH5, SLC23A1, DSC3, RUNX1, CCDC146, SERPINB10, TBL1XR1, ENTREP2, KCNJ8, SERPINB2, TAC1, KANK1, PTPRS, FBN1, HRH4, MARCKS, ELMO1, SYT6, AAK1, IPO11, HIPK1, MEX3C, MC4R, DSEL, MDGA2, TXNL1, HTR3B, DNAJC19, GRIK4, TLN2, ZNF366, NFIB, RTN1, GRIA2, IRX5, GRIN3A, TMCO5A, RPL10L, DDX18, C2CD4B, ABCB1, FHIT, TENM3, CEP152, ABCA1, TPK1, WEE1, PENK, KLHL20, ZNRF4, RERGL, FGD4, SHC4, LRRTM4, RASAL2, TMEM117, EXOC5, MIB1, CGAS, FASLG, AQP9, PDE4D, IGSF11, TNS3, DBF4, PHYKPL, TMEM132B, APH1B, GALK2, TRIQK, GRM6, ATP8B4, ZBTB20, NXPE2, RPS29, LNX1, STAU2, CCND2, GRM3, RFX3, SLC44A1, DDHD1, SOX5, PRTG, DMRTA1, DOK5, TMEM260, FBXO33, OSTN, CDH7, TNRC6C, ATP10A, CACNA2D1, UIMC1, NOVA1, POP1, MCHR2, OTX2, MRPL46, PROB1, ESR2, PDGFRA, KCNF1, SLC49A4, PCLO, RALYL, UACA, TMEM132C, ALDH1A2, AEBP2, HS3ST5, DNAAF4, TLL1, KIRREL3, PLPPR1, CCPG1, SEMA3E, FAM110B, FSCB, GRIK3, PIGB, TPM1, GABRA2, GNRHR, BCL2, TMEM230, CDH20, CPN2, MKLN1, CEP128, FOXL1, CTSO, NAALADL2, MSX2, KCNB2, GASK1B, TMEM183A, GNAI1, TRHDE, CHIC2, BCL6, CDKN3, IGFBP3, PAH, SPATA31D1, TOX, GRIN2B, GMNC, LIPC, DKK2, APOD, TUSC1, NECTIN1, TRIM58, TLE6, MANEA, INSYN2B, SMAD6, DPF3, PAPOLA, ADGRL3, CHRNA7, KCNA4, CDH2, DCLRE1B, LRCH3, SS18, ZNF484, RCN1, TCF12, XKR4, CPE, TMX3, STK3, TNFSF4, ZDHHC19, NCKAP5, DRD2, APELA, FNDC3B, BTBD3, ZNF532, RHOJ, RNF19A, ADAMTS17, LRRC7, YTHDC1, CELF4, SLC35B3, PROKR2, ATP11B, ATXN7L3B, SEL1L, DYSF, ARHGAP11A, GNG2, TCF4, ETAA1, IGF1, INHBA, FOXG1, NRG2, RFPL4B, TPRG1, LDHB, XKR9, VWC2, GLDN, ZNF333, SEMA6D, CACNA2D3, THBS1, RABGAP1L, GRIK2, PTPRD, PAPPA2, IL1RAP, MND1, MATR3, COP1, EPHA5, NTRK3, MYO5A, SEMA3D, SLC28A2, SETBP1, TP63, SLC8A1, CIBAR1, VPS13B, AUH, GABRG1, DEPDC1, HGD, MPPED2, ARHGEF3, LRBA, CYLC2, LCORL, PPP1R2, DIO2, KDM4C, TNR, DPP10, HNRNPAB, CCDC50, ETS1, SPATA24, UNC5A, MAP1LC3B, BBS9, DAAM1, ZNF609, ADARB2, BCKDHB, SLC5A3, CDH19, NID2, WDR7, ERC2, MZB1, PIGBOS1, BPNT2, WLS, HTR1A, GCFC2, VLDLR, NCAPG, SND1, UBE3A, ZNF521, KDR, CLUL1, FGF12, INPP5B, WDR72, RAB27B, TRPA1, CCDC68, PPP2R3A, RUNDC3B, GADD45A, NEDD4, SPTLC3, COL23A1, CAMK2B, IPO8, SLC35F4, LSAMP, EYA1, RUNX1T1, THSD4, ZC3H12A, GRHL2, STXBP5, DOCK2, FBXO15, RASGRP1, NCOA2, LPP, MPND, CALD1, CAVIN4, NUDCD3, AGBL4, UNC13C, MAGI2, NETO1, PDE3A, TENT5A, ZNF554, SQOR, GATA6, SEC16B, ACP5, LGALSL, HIVEP1, LINGO2, ZFYVE1, PRKCH, WNT5A, MLLT3, RANBP17, SUGCT, PCDH7, FSTL5, PCDH17, MRPS6, LMO3, NRXN1, OSBPL1A, MIS18BP1, SEMA3A, BMP4, UNC79, IKZF1, DMRT2, NEDD4L, CRADD, SLC25A40, NPC1L1, LYPD8, MAP9, RGS6, SLC23A2, LEO1, FOXQ1, PPP1R12A, DNAJC7, ZNF706, DRD1, ATP6V0E1, SNX31, TLE4, CNBD1, PHLDA1, SDHAF3, SMARCA2, KCNIP1, TMX1, DNAJC24, LRFN5, POU3F2, GOLGB1, NUBPL, GJD2, THSD7A, CCDC171, AGPAT4, FLRT2, HACE1, HES1, SGCG, ADGB, METTL15, JAG1, POLE2, KALRN, MEIS2, FRMD6, DIAPH3, DLG1, ADAMTS20, AGO3, STK10, RNF130, ZNF558, AGBL1, EPHB1, LCLAT1, TRPS1, CENPC, SETD4, AGA, TRIM29, PDGFC, BNIP2, MYZAP, PREX2, YWHAZ, FREM2, KIT, DMAC1, INSIG2, DCC, RBFOX1, MSC, PFKP, FERMT2, FANCL, ARHGEF5, PPFIA4, KRR1, ELAVL2, DACT1, MEI4, BTG4, VPS13C, GABRB1, HOPX, ADTRP, KCNC2, SLC25A13, CGNL1, PBX3, SOX2, EXOC2, DMXL2, EPHA7, PHF2, TECRL, FOCAD, TAF4B, MMS22L, SOCS6, FRK, SLIT2, EN1, PTCD2, KLF13, ATP8B1, ANTXR1, RBBP8, ELAVL4, KCNMB2, TNFSF18, SLC1A6, RORA, GFPT2, ZCCHC14, NPAP1

Column: 12711_2025_975_MOESM22_ESM.xlsx-Sheet1-Unnamed_2
Genes (1243): PGPEP1L, WDR38, LACTB, GCNT3, HOMER3, MC1R, CLCF1, MEIS2, PLA2G4B, ADAMTS15, UBE2E2, MAP3K4, ZNF280D, MYO5A, CAMTA1, LIN7C, MAP2K1, LRRC28, ATP8B3, VAV1, HSPA5, EEF2, LSM7, GMDS, CBR3, PPP6C, KCNS2, FHDC1, CLIC1, PXK, HIVEP1, LAP3, EID1, ATP10D, MATK, TNFRSF11A, ACY3, SET, VPS18, SAFB2, ANKRD11, CENPL, ROPN1, EBI3, SPPL2B, ARFIP1, DOK5, AZU1, AMH, XKR4, GRHL2, LHX2, CNOT6, SHD, PLAG1, RIPOR3, LCORL, NDUFAF1, CRYZL1, ARRDC5, CLIC6, TMPRSS5, PRR22, FZR1, NR2F6, NCLN, PNN, CRB3, RUNDC3B, KDM4B, RFXANK, LBH, GABRG1, RC3H1, ATP10A, NEURL3, SLC23A1, FOXC1, TMEM161A, CTSO, BPNT2, GNA15, SLC12A1, LINGO3, AQR, CDKL1, UBE2D2, B2M, TLE2, CSNK1G2, ANKRD13D, EVPL, GPR108, DOHH, HES3, IGF1R, DLL4, BLVRA, CDK10, SAFB, TDO2, NDUFA13, NLRP3, RACK1, RPL36AL, ABHD6, TSLIG3B, OTOP3, GEMIN2, OSBPL9, FBXO31, GRIK4, CPE, TMEM127, POLD4, OTX2, TMEM221, TTC3, CACNA1D, LAMB3, CDH7, TOMM7, AKAIN1, CSF2, ADAM22, DUOXA1, IGFBP3, RPS20, CHRNA7, ITSN1, MORC3, MKNK2, BDNF, TOX2, MAP2K2, MIA2, COL12A1, CASKIN2, GART, KALRN, PRP4K, MBD2, R3HDM4, RPS6KB2, CACYBP, POLR2M, PTPRCAP, RND2, FAM81A, PYGO1, TMEM68, GRIN3B, FLNB, SPG21, HAPLN4, PTPRS, DUOXA2, RHOV, FBXO33, SELENOK, LLGL2, FLT4, CPAMD8, GLRB, GNB5, SPG11, TMEM131L, ADAM10, NDUFS8, AACS, SGK2, BSG, PALM, KLF16, BOD1, NARS1, TENM3, C1QTNF5, BTF3L4, ADAT3, PIAS2, CDC50A, STARD6, DPP9, CACTIN, GCM2, OLIG1, LRRC49, FAM107A, P3H2, PIF1, CDR2L, CHAC1, PLPPR3, CROT, CIRBP, RAB27A, GUCY1A1, MVD, HDC, LRRC40, TMEM170B, RNF111, SEMA6D, BRCA1, DBI, NCAN, HMG20A, SPIRE2, MED16, MRPS7, SDR16C5, MYO9B, HMG20B, C1QL2, TRIM58, HCN2, FBN1, REXO1, USHBP1, PIGBOS1, BABAM1, UNC93B1, CHCHD7, AEBP1, ABHD8, NPC1, SNAP47, HES2, CBL, CTNNA1, COQ4, PPIA, CABP2, SCG5, SLC6A15, SPATA18, ATP8B4, CHP1, SBNO2, MGA, SLC5A3, LIPC, ZNF770, SIK3, DHX37, GNG12, URM1, FAM184B, COP1, TGIF1, TMEM94, UNC13D, POLD2, RAPGEF6, GDF15, ANKRD29, ELOVL2, TMEM134, RNF152, SQOR, IER3IP1, SPTAN1, TMEM184C, ICE2, THSD4, THOC1, TSPYL5, GPR52, NACAD, JMJD4, PCYOX1, TMPRSS9, FEM1A, COX6C, PTGER2, DMAC2L, TIMCC, FRMD5, CWH43, DNAJC11, LEO1, ZAR1, RANBP3, LAMA3, RPS29, POLE2, HRH4, CLRN2, TSEN54, SKOR2, COMP, POLM, UBXN6, MFSD12, RIOK3, BNIP1, TIAM1, GLE1, OSBPL1A, FSD1, KXD1, ADD2, PENK, MRPL54, PLEKHG5, ALKBH7, CGNL1, RNF144A, PROKR2, ABCA7, PSMB7, ELAPOR2, SLC27A2, FAF1, TUBB2B, CHDH, PSD2, TRAF3IP3, ABCB1, SRSF6, KLHDC4, DBNDD1, SASH1, TRIM52, MTFMT, NEK6, SPATA33, CERS1, PLIN4, ATCAY, SPTLC3, SAV1, SSBP4, SETD4, RELCH, COMMD8, CHD5, MAU2, GOLGA1, PIGP, TMEM259, CFD, TRUB2, MAPK6, DUOX2, REXO2, PTGDR, MYO9A, POU2F3, MRO, DDA1, OTOP2, RIDA, PLCB1, SENP8, SCGB3A1, SUMO2, PLIN3, ARHGAP45, BTBD3, FRMD6, EPS15, MBD1, MGAT2, FANCA, LAPTM4B, SCAMP4, TMOD3, SIM2, SRSF11, PGBD2, EDNRA, MZB1, NR5A1, MEF2A, GNG2, MYO15B, IRF6, TMIGD2, SNRPG, IFI35, DNASE1L3, ZNF706, YJEFN3, ACSL6, L3MBTL1, TMEM230, NT5C, CATSPERD, GATAD2A, AQP9, ONECUT3, PDGFC, FOSL2, GAPVD1, RUNX1, GTSF1L, TLL1, SRI, ACSBG2, ABHD12B, RAMP3, MIDN, GRIN2C, RAD9A, NUP85, YKT6, MYO5C, BECN1, NAT9, CCPG1, DIRAS3, RASSF2, PRNP, KLHDC1, MADCAM1, DUOX1, AARSD1, SUGP2, LPAR2, PLPP2, RPP14, PLVAP, PRSS38, PCLAF, MOB3A, PRDX6, CYP19A1, GALK2, TPGS1, APRT, FMN1, PAX6, PAK1IP1, RNF26, TRIM29, SERPINB10, ZNF554, TM6SF2, SPAG1, RAB8B, ZBTB7A, REEP6, SLC27A4, MGAT1, GABRA2, HTR3A, VCPKMT, PRTN3, TBX10, SCAI, PTGES3L, SLC25A40, WLS, FBXL22, PDHB, RPE65, MSMO1, TPM1, NUP42, SLC23A2, BCL2L10, TNFSF14, AQP4, NMRK2, GOLM2, RNF187, ANKDD1A, WNT3A, LINGO1, TMEM243, TMEM132C, DNAAF2, DRD2, RBPMS2, GSE1, CPNE7, WNT9A, NIPAL1, PBX3, DBF4, RSAD2, ZNF333, PXDC1, TRAPPC2L, PLEKHO2, KDM2A, SERTAD4, IGIP, ARHGEF12, VAT1, LMNB2, USP50, DMXL2, SYNM, DNAJC28, DDX49, ZNF521, SLC1A6, BUD13, ZNF496, ACER1, N4BP1, GREM1, CAMK1G, DUT, CBFA2T3, GCK, RIPK1, WBP2, MATN2, TAS1R1, MGAT3, VPS9D1, YJU2, RNF11, NFXL1, BRI3BP, SIN3B, JSRP1, PRTG, RPL35, SPINT1, CDH19, SLC38A12, MKRN3, ADGRD2, AOC2, PROP1, TNFSF4, OAZ2, NCAPG, TMEM192, KTI12, CDH5, MACROH2A1, SAMD5, CABP4, SHC4, TRIM7, FOXC2, MTMR6, TMX1, DPH6, TRA2A, CDT1, LRR1, MAGEL2, ATP5F1D, TAF4B, BCL2, CELF5, SNX31, EFNA2, GTF2A2, SLC28A2, STING1, APOA5, SIRT6, TBC1D10C, SCFD2, ZW10, SOWAHC, CLDN14, MOS, TCF3, GAMT, RBM7, HYCC1, PKN3, SNAI3, CLDN25, GOLGA2, MIEF1, TIPE3, AIP, RECQL5, DNAAF4, ARMC7, LYSMD2, NNMT, CNN2, MRPL38, CLPP, PRDM7, ZCCHC2, HHAT, RNF166, TRIM2, DAZAP1, NUSAP1, NQO2, KCNE1, CTU2, USP14, MYEF2, S1PR4, RAB3B, SEMA6B, SRP68, SC5D, RPL13, HID1, TJP3, TNFSF9, GGA3, GATM, SFRP2, RPL4, PLK5, SYNGR1, ERICH5, ZFYVE9, F2RL3, FOXF2, HTR3B, TXNDC12, BABAM2, SPATA6, ARHGAP11A, TLE5, KHSRP, APH1B, SORL1, SLTM, USP2, ZNF354A, GUCY1B1, BPHL, GCSAML, FASLG, WRNIP1, GRM3, SLC5A9, RUNDC1, CDH15, ENDOG, LYN, NOL9, CMPK2, ATL1, MTDH, PRSS57, CBLN4, MYO1E, NRG2, TXNL1, ABHD17A, CHKA, ZBTB48, KCNAB2, FOXL1, OSR2, AP3D1, SALL1, G6PC1, MYO1G, GJD2, FKBP8, CDK2AP2, ADCY1, TNFRSF25, SLC25A42, COPE, GSX2, SLC22A1, USP8, SYT14, JPT1, OCEL1, EHD4, CERCAM, ARF1, APOC3, KATNAL2, ACOX1, PSME3, CACNA1I, IL17RB, CABLES1, CEP152, ZPR1, C2CD4B, NBR1, YWHAZ, WDR7, FOXQ1, BEND5, THOP1, CORIN, NRDC, MRPL58, ASIC5, DUSP22, DIS3L, CYSTM1, MRPS14, ZNF609, GTPBP3, TLN2, WNK4, LCLAT1, SPG7, NR2C2AP, ARL4D, ABCC11, MISP, CD34, RNF126, RAX2, KCTD6, PABPC1, COL23A1, DCC, PTBP1, FRYL, PSMG4, TGFA, LRRC7, ARID5A, KCTD2, TLCD5, PAPPA2, MAP4K5, SLC4A9, OIP5, HBEGF, APBA3, MAPKBP1, PSMA8, CEBPB, WDR76, ZER1, AFG2B, MAP1LC3B, RABGAP1L, UBA52, GPR153, CARNS1, IRF4, FDXR, NCAPH, MGMT, QDPR, FADS6, SP4, SYCP2L, LNX1, SH2D3A, GRK2, CD46, ARMC6, KLHL26, TERB2, CSNK1G1, ACSF3, MFRP, VPS13C, BNIP2, SMIM11, DIRAS1, MATR3, TGS1, DPEP1, PBX4, POLR2K, PABPN1L, JPH3, CCNB2, GABPB1, IRF8, GMIP, MYL7, MINDY2, ALDH1A2, COPS2, DLGAP1, CDC34, HDHD2, RPL36, STC2, MKI67, ABCB4, ATP5PO, GPX4, NUDT8, ACTR8, GNG7, POLI, ONECUT2, GZMM, DENND1A, RIPPLY3, KCTD1, MAK, JAG1, ZDHHC12, PAIP2, ACTC1, ANKLE1, SLC22A3, GIPC3, SLC27A1, CDK3, LRFN5, OLFM4, NXNL1, C3, MRPL34, MAPKAP1, KCNE2, SUGP1, DCUN1D4, IMMP1L, SPMAP2, ZFYVE19, MAPK4, LGR4, BTG4, OAF, CA12, RORA, MEGF11, NPC1L1, LRRTM2, MYBL2, DOT1L, TRIM69, FAM227B, DCAF16, STARD7, ACOT7, GALK1, KLHL20, GTF2F1, TICAM1, RABEPK, FOXF1, ZCCHC14, VPS13B, SLC30A4, SLC35D4, KIT, GRB2, PLA2G4D, TMED4, CHAF1A, RPL30, TIFAB, STEAP3, TMEM132D, CHST9, OGDH, NEDD4, MEX3D, HLCS, SLC25A19, PIAS4, PLEKHJ1, CAPS, DRC4, ANKRD46, CREB3L3, DMRTA2, DNAH11, FBXO43, DAPK3, LSM4, NEMF, TMEM106A, CTH, ACOX2, FIP1L1, ALDH3B1, TCIRG1, RASL11B, APOA1, PYGL, UHRF1, TRIP10, FILIP1, GALNS, FGF7, CNGA1, TMEM260, EXD1, PURB, MIF4GD, CYBA, SOD1, ATP13A1, SHC2, THY1, SNX1, MED28, KISS1R, DOP1B, PLG, CIAO2A, SNX22, ANKHD1, APOA4, TNR, TIA1, PAXBP1, CBARP, ELANE, DTWD1, ADAMTSL5, ITGB4, PROB1, UBE3A, CAMK2B, LRRC66, MAGI2, SS18, DNM1, OAZ1, TTC39A, OLIG2, STK11, EN1, MYLK4, SERPINC1, LONP1, TP63, CACNA2D3, RNF207, MLLT1, RCAN1, HDGFL2, DUS3L, ANKRD13C, SNAPC5, SGTA, USP46, KDSR, URB1, DENND1C, TRIM9, ECSCR, GPNMB, IL17C, TNFSF18, RPS15, MEF2B, NECTIN1, SMIM5, NWD1, GPR152, MYLK, NIPAL2, GABRB1, ATOSA, ARHGAP10, RASGRP1, FNIP1, CDS2, POLR2E, TMOD2, ODF2, TMCO5A, ARPC5L, MVB12A, PCSK4, MAP9, ZBTB14, PHF13, TCF12, SLC22A2, TAB1, SDHAF3, TMEM132B, SLC25A23, NDN, NEDD9, USE1, YPEL5, USP3, CCDC14, TTC23, FOXB1, CCM2, CTXN2, PLIN5, GNA11, CIAO1, NRTN, PGLS, GINS2, NFIC, RPS27L, PPIB, G0S2, NEUROG1, PEDS1, ESPN, FGF22, PHLPP1, NR6A1, IGF2BP3, THAP3, RNF19A, C2CD4C, SLC22A23, SPTBN5, ANKRD24, MARCO, LRRC25, ARID3A, CHIC2, SON, HAUS8, JMJD7, DEF8, DNAJC18, PIEZO1, CORO1B, EDN1, DDX56, TRIP4, ZBTB16, KLHL21, SAP30BP, SPATA24, SH3GL1, DONSON, STAP2, CLK4, EVA1C, DEPDC1, TFAP2A, NID2, HERC1, SKA1, CDCA7L, TMTC2, TBXA2R, RPL3, TSPAN19, KLHL2, SHF, CXCL14, TAC1, ARPP19, MPPED2, GDF1, CNTD1, SPPL2A, SOS2, CILP2, PPP1R14D, PITPNM1, IGFBP1, PLA2G4E, SLC15A4, ITPRIPL1, POLRMT, CHMP1A, UPF1, PPP1CA, TIPIN, CREBRF, ELAC1, CCDC68, ADAMTS8, TLR2, RGS22, EPB41L3, UNK, TCF4, SGCB, TBC1D13, BST2, UNC13C, NUP58, ANO8, CD70, IGF2R, IZUMO4, EMC8, COLEC12, STEAP4, PIGB, MYDGF, SSH3, PCNA, APC2, SLC10A4, TRAPPC6B, SMIM13, PDGFRA, TSSK6, COLGALT1, PLA2G4F, CBR1, FECH, RPL22, DAPK2, TIPE1, LRRIQ1, ME2, GLT1D1, GLDN, SLC16A5, AP4E1, UTP25, NANOG, L2HGDH, ADTRP, MYZAP, PELI2, PRMT9, TCF25, SLC39A3, TRIM65, ZFR2, COX7A2, STK3, CCDC126, PURA, GADD45B, NUDCD3, SYNJ1, ZC3H18, ARF6, DNAJC24, POU2AF1, HSD11B1L, CRLF1, MCAM, POU2AF3, PGPEP1, PLB1, ICMT, OLFML2A, WDR18, USP28, SLC25A41, UNC13A, TXK, PSPN, HSD11B1, SERPINB1, PRND, ST8SIA3, MIER2, BTBD2, CRTC1, IFT52, ABCC12, ATF4, FBF1, TEC, ELP4, WDR72, NIBAN3, NR2E3, CHAF1B, ZNF276, PLXNA2, KLHL7, ROCK1, RAB27B, FASTKD4, SF3A2, FSTL3, SCG3, TRIM17, NDUFA11, SLAIN2, TRIM47, PTPN1, TUBB4A, SLC24A5, DYNC2I2, ZMIZ2, MRAP, NIN, TMEM59L, RPS19BP1, ADGRE1, PIP5K1C, CXXC1, ELL, LRG1, POP1, MND1, KDR, KLHDC2, GABRA4, TLE6, UST, TRABD2B, ANXA2, FAM50B, PFDN1, TRIM11, CXXC5, TEN1, MAS1, SIL1, MBD3, SERPINB9, MTHFSD, MPND, DARS2, RPL27, ZWILCH, USH1G, SORD, EXOC2, SMIM24, NDUFV1, ATP5PD, TIMM13, SNX19, TRIM41, MRPS6, IMPACT, INO80, NDUFS7, CIMAP1D, RFX2, NXPE2, SPRED1, MVB12B, CDH11, MDGA2, DNAJC17, TEX50, SPATA2L, ZBTB37, TRPM7, SUCO, SNRNP200, ZNRF4, MEIKIN, PIGN, AGBL4, SECISBP2L, ONECUT1
